Paper: PMC11303200
Gene lists read by software from the paper's tables and supplementary files (Rummagene). Names were converted to human gene symbols, whatever the organism studied; row order is not kept.

Column: Table2.XLSX-Sheet1-TISIDB_database
Genes (21): BTLA, CD160, CD244, CD274, CD96, CSF1R, CTLA4, HAVCR2, IDO1, IL10, IL10RB, KIR2DL1, LAG3, LGALS9, NECTIN2, PDCD1, PDCD1LG2, TGFB1, TGFBR1, TIGIT, VTCN1

Column: Table2.XLSX-Sheet1-Unnamed_1
Genes (43): CD27, CD276, CD28, CD40, CD40LG, CD48, CD70, CD80, CD86, CXCL12, CXCR4, ENTPD1, HHLA2, ICOS, ICOSLG, IL6, IL6R, KLRC1, KLRK1, LTA, MICB, NT5E, PVR, RAET1E, STING1, TMIGD2, TNFRSF13B, TNFRSF13C, TNFRSF14, TNFRSF17, TNFRSF18, TNFRSF25, TNFRSF4, TNFRSF8, TNFRSF9, TNFSF13, TNFSF13B, TNFSF14, TNFSF15, TNFSF18, TNFSF4, TNFSF9, ULBP1

Column: Table2.XLSX-Sheet1-Unnamed_2
Genes (41): CCL1, CCL11, CCL13, CCL14, CCL15, CCL16, CCL17, CCL18, CCL19, CCL2, CCL20, CCL21, CCL22, CCL23, CCL24, CCL25, CCL26, CCL27, CCL28, CCL3, CCL4, CCL5, CCL7, CCL8, CX3CL1, CXCL1, CXCL10, CXCL11, CXCL12, CXCL13, CXCL14, CXCL16, CXCL17, CXCL2, CXCL3, CXCL5, CXCL6, CXCL8, CXCL9, XCL1, XCL2

Column: Table1.XLSX-Sheet1-GenAge
Genes (306): A2M, ABL1, ADCY5, AGPAT2, AGTR1, AIFM1, AKT1, APEX1, APOC3, APOE, APP, APTX, AR, ARHGAP1, ATF2, ATM, ATP5PO, ATR, BAK1, BAX, BCL2, BDNF, BLM, BMAL1, BMI1, BRCA1, BRCA2, BSCL2, BUB1B, BUB3, C1QA, CACNA1A, CAT, CCN2, CCNA2, CDC42, CDK1, CDK7, CDKN1A, CDKN2A, CDKN2B, CEBPA, CEBPB, CETP, CHEK2, CISD2, CLOCK, CLU, CNR1, COQ7, CREB1, CREBBP, CSNK1E, CTF1, CTNNB1, DBN1, DDIT3, DGAT1, DLL3, E2F1, EEF1A1, EEF1E1, EEF2, EFEMP1, EGF, EGFR, EGR1, EIF5A2, ELN, EMD, EP300, EPOR, EPS8, ERBB2, ERCC1, ERCC2, ERCC3, ERCC4, ERCC5, ERCC6, ERCC8, ESR1, FAS, FEN1, FGF21, FGF23, FGFR1, FLT1, FOS, FOXM1, FOXO1, FOXO3, FOXO4, GCLC, GCLM, GDF11, GH1, GHR, GHRH, GHRHR, GPX1, GPX4, GRB2, GRN, GSK3A, GSK3B, GSR, GSS, GSTA4, GSTP1, GTF2H2, H2AX, HBP1, HDAC1, HDAC2, HDAC3, HELLS, HESX1, HIC1, HIF1A, HMGB1, HMGB2, HOXB7, HOXC4, HRAS, HSF1, HSP90AA1, HSPA1A, HSPA1B, HSPA8, HSPA9, HSPD1, HTRA2, HTT, IFNB1, IGF1, IGF1R, IGF2, IGFBP2, IGFBP3, IKBKB, IL2, IL2RG, IL6, IL7, IL7R, INS, INSR, IRS1, IRS2, JAK2, JUN, JUND, KCNA3, KL, LEP, LEPR, LMNA, LMNB1, LRP2, MAP3K5, MAPK14, MAPK3, MAPK8, MAPK9, MAPT, MAX, MDM2, MED1, MIF, MLH1, MSRA, MT-CO1, MT1E, MTOR, MXD1, MXI1, MYC, NBN, NCOR1, NCOR2, NFE2L1, NFE2L2, NFKB1, NFKB2, NFKBIA, NGF, NGFR, NOG, NR3C1, NRG1, NUDT1, PAPPA, PARP1, PCK1, PCMT1, PCNA, PDGFB, PDGFRA, PDGFRB, PDPK1, PEX5, PIK3CA, PIK3CB, PIK3R1, PIN1, PLAU, PLCG2, PMCH, PML, POLA1, POLB, POLD1, POLG, PON1, POU1F1, PPARA, PPARG, PPARGC1A, PPM1D, PPP1CA, PRDX1, PRKCA, PRKCD, PRKDC, PROP1, PSEN1, PTEN, PTGS2, PTK2, PTK2B, PTPN1, PTPN11, PYCR1, RAD51, RAD52, RAE1, RB1, RECQL4, RELA, RET, RGN, RICTOR, RPA1, S100B, SDHC, SERPINE1, SHC1, SIN3A, SIRT1, SIRT3, SIRT6, SIRT7, SLC13A1, SNCG, SOCS2, SOD1, SOD2, SP1, SPRTN, SQSTM1, SST, SSTR3, STAT3, STAT5A, STAT5B, STK11, STUB1, SUMO1, SUN1, TAF1, TBP, TCF3, TERF1, TERF2, TERT, TFAP2A, TFDP1, TGFB1, TNF, TOP1, TOP2A, TOP2B, TOP3B, TP53, TP53BP1, TP63, TP73, TPP2, TRAP1, TRPV1, TXN, UBB, UBE2I, UCHL1, UCP1, UCP2, UCP3, VCP, VEGFA, WRN, XPA, XRCC5, XRCC6, YWHAZ, ZMPSTE24

Column: Table1.XLSX-Sheet1-CellAge
Genes (188): ACKR1, AGO2, AGT, AHR, AKT1, ALDH2, ANXA5, ARF1, ARID1A, ARID1B, ARID3A, ASF1A, ATF6, ATF7IP, ATG5, ATG7, BCL2, BIN1, BLVRA, BNIP3L, BRAF, BRIP1, BTG3, BUB1, CARF, CASP2, CDCA2, CDH1, CDK2, CDKN1A, CDKN2A, CDKN2AIP, CEACAM1, CHD5, CLCA2, CRISPLD2, CUX1, CXCL1, CXCR2, DDB2, DHCR24, DICER1, DMTF1, DPP4, E2F7, EIF2AK2, EIF4EBP1, ENO1, ENTPD7, EP300, ERVW-1, ESR1, ETS1, ETS2, FANCD2, FASN, FGF21, G6PD, GATA4, GDF15, GMNN, GNG11, GRSF1, HAS1, HBP1, HIRA, HMGA1, HMGA2, HMGB2, HOPX, HOXA9, HRAS, HSF1, HSP90AA1, HSP90AB1, HSPB1, HYOU1, IGFBP3, IGFBP7, IL1R1, IL6, IRF1, ITPR1, ITPR2, ITPR3, ITSN2, KAT5, KCNA1, KDM1A, KDM4C, KEAP1, LCN2, LIMA1, LIN54, LIN9, LMNB1, LOX, LOXL2, MAEL, MAF, MAGEA2, MAGOHB, MAP2K2, MAP3K5, MAPK1, MAPK14, MAPKAPK5, MCU, MDK, MEF2A, MEN1, MIF, MME, MORF4L1, MOS, MTOR, MYC, NCAPH2, NDST2, NEDD4, NEK4, NF1, NF2, NOTCH1, NOX4, NQO1, NR1H2, NRAS, NSUN2, NUDT5, OGG1, OGT, OXTR, P3H1, PAK2, PDCD10, PDGFB, PI4KB, PIM1, PINK1, PLA2R1, PML, POU5F1, PRKAA2, PRKD1, PRKN, PTGS2, RAD51C, RAF1, RAP1GAP, RARB, RB1, RBM39, RBPJ, RHOA, SELENOH, SFRP1, SIRT3, SIX1, SLC13A3, SLC31A2, SLC5A2, SMAD3, SOCS1, SPI1, SPOP, SRSF2, STAT3, STAT5A, SUZ12, TBX3, TIMELESS, TLR10, TLR2, TOP1, TP53BP2, TP53INP1, TP63, TPP1, TRIM28, TSC22D1, TXNIP, UHRF1, USP1, VCAN, VDR, WSB1, XAF1
